Source: Rummagene, which extracts columns of genes from supplementary tables. Genes are given as human symbols even where the study used another organism, and not in the table's order.

Genes (6): AKT1, CASP3, CASP8, INS, MAPK1, NOS3
Column: DataSheet1.docx-3-Gene_Name
Caption: Click here for additional data file

Paper: PMC8192979
